Paper: PMC5940770 (part 16 of 49)
Gene lists read by software from the paper's tables and supplementary files (Rummagene). Names were converted to human gene symbols, whatever the organism studied; row order is not kept.

Column: 41598_2018_25357_MOESM4_ESM.xlsx-Pathway_database-Unnamed_51
Caption: we queried the induced DE genes in the MSigDB database32. Nine of the top 1**5**  Supplementary table 5
Genes (666): ANGPTL4 ORC2 F2RL3 TCF7L1 ITGB7 PSEN2 SNU13 KCNG2 RAPGEF2 MAPK3 UBE2M BCL10 COL4A5 KMT2A PYCARD CYCS FRS3 PICK1 CYP3A5 PDE3A KCNIP3 PCOLCE BCAR1 E2F6 KLHL9 ACY1 ARHGEF9 SOCS2 PELI2 RALA DUSP10 TACR1 HGS PPP2R5A APBA2 CITED2 NDUFAB1 BLNK GUCY2D SPTAN1 UGT2B4 PSMD1 POLR2E MAX DDX25 MAD2L1 COG3 BCL3 MAP2K7 CENPF VEGFA PMPCA GHR COX8A KCNS3 TAS2R8 SAG CPS1 BCL2L2 EGF ENAH XPO7 CCL19 CDKN2A XPA GEMIN8 PGLS CCAR2 CDK4 PATL1 FLNB MAPK12 PSMD5 NF2 NAA15 MPG CAMKK2 PARVG IRS4 LCK BAX RPP40 B4GALNT2 GCNT1 EDDM3A RRAGA UBE3A MED19 SMAD3 CD74 MED7 CLIC5 CD28 NEDD1 HLA-DPA1 ADRA2C PTPRC IFNB1 MNAT1 DMD BEX3 NDUFB6 CACNG2 SF3B2 PRKACG NUP43 POLR2B MIF PFKL ELP4 PSMB7 CDO1 CXCL6 KCNJ5 ECI1 DYRK2 VAPA HSPA8 MT-CO2 PSAP ILF2 DARS1 PITPNB DAB2 STK11 GLIS2 BMPR1A TRIM22 ATP7B UGT2B11 PDPK1 TBX5 PIK3R5 XRCC5 OASL BRD7 CTRL MPP3 PSMD14 PSMD2 PSMD13 COX7C PF4 FZD6 LTA4H EIF3A USP7 GAR1 TUBG1 ADAM8 DYRK3 BNIP2 EIF2B2 UBE2D1 PTGIS PAGE1 CCL15 SKP1 TREX1 BBOX1 RBM14 ATP2A1 DMPK WWP1 CXCL12 GNG11 GAD2 NFAM1 BIN1 OR1C1 BPTF ZFYVE9 THY1 KNTC1 CASP2 GHRL SDHD CSNK1G2 ATP8B1 PARD6B FMOD DERL3 PLCZ1 PLA2G12B GNGT1 POU4F2 TRIM27 TOM1 CASP10 PLCG1 FOXP2 CCL23 PPP1R1A PLK2 KCNK4 ANGPTL3 TG SNAP25 H4C6 PDGFC PLA2G5 KNG1 KIR2DL2 NUP153 PEX1 DNMT3B CD55 SSNA1 KRTAP5-9 DIO1 PTPN18 WWP2 FGFR3 REL CHST9 MAP3K14 PIP5K1A GCK IFNGR2 GHRHR PTK2 IL17A ARID4A CXCL1 NF1 B3GNT8 POLE2 IFNL1 FBXO5 ERCC5 APOM FRS2 CDC42EP5 RPGRIP1L EDA2R B4GALT7 F2 KCNH4 SLC34A2 LY96 NUP210 ALYREF NDC80 RPL9 H4C2 H2AC7 NUPR1 VAMP2 IFNA2 MAP3K11 GALNT7 KCNA5 PLA2G15 OAS1 CLINT1 SCAF11 CDK5RAP3 LTB RPL26L1 RPRM MCM3 CCKAR ITPR2 RPAIN GLRA3 MERTK CDK2AP1 AQP6 MAP2K6 MDM2 FFAR2 PSME2 ITPR3 TLR1 CCND1 KPNA2 HTRA1 CHRNA7 PHF5A BAK1 MRPL55 FBXO6 DCTN1 SF3A2 CCR2 UGT1A4 GNPDA1 TXNDC12 TIMM8B THTPA BRS3 CCKBR AGPAT1 KLRK1 DBN1 BECN1 COL11A1 STAT1 DMBT1 BMAL1 CADM1 MUC7 FEN1 BRIP1 PIK3R2 PTGS2 FBN2 PLCE1 CMKLR1 GRK5 MAPK8 PARD3 BCLAF1 RGS20 CHST6 WNT7A EXOC3 PARD6G KCNJ3 KHSRP SLC38A4 CTCF CD2 DTX3L PPP2CA MBIP HPS4 SLC25A15 CLCF1 MAPK10 DUSP16 ERBB2 DEPDC7 DHCR24 COX10 GALR3 KCNA3 RHOB APOA5 BBS4 H3C11 SLC12A3 NCOR2 CEP250 PSMC1 CALCA PAFAH1B1 RIPK1 KRT83 MDC1 CHRNE GABRR1 MAF PYCR3 CREB5 ARAP3 FOXO4 CCL7 PIK3CD PLA2G4A RBBP4 FGD4 PPP2R1A CTSB MBP RPN1 BMP7 CFHR3 CDC6 FCN2 CTNND1 FOXC2 CDKN2D CTSD NSDHL GNAQ CLCNKB SDC4 CCR3 GALNT15 NOLC1 ERN1 LIG4 PSMB2 ITGAL F2R DDX23 CP CLN3 GRM8 MAPK8IP2 FOSL1 CDC23 HOXD9 ZMAT5 PTK7 STAB1 TAC3 AP3B2 SART1 ANAPC5 RUNX1T1 ZIC1 IKBKE LRRK2 ADORA2B HCFC1 GORASP1 FLG GJA1 SEC61A2 ITGB5 CDH5 POLE SMPD4 AP1S1 NECTIN4 CCR9 NPLOC4 MTOR H4C3 ATP5IF1 BDH2 FEV NCOA3 PRKAG2 LMNB1 FLNC H3-3B UBE2N ST13 PAFAH2 GAST ZMPSTE24 CHRNA4 CCR7 INPP4B OPA1 CYP4F12 FBN1 H4C16 PIGB MAP3K7 CHRM2 PEMT BCKDK MYD88 NOD1 ETNK1 NRAS NCOA6 ITGA7 EML2 PTPRH MCCC2 MAOA PPP2R1B EIF4A3 HK1 EPB41L1 CCNA1 TP53 IFIT2 SOS1 PGF PEX26 AURKA NUCLEOLIN DLEC1 PSMF1 RALBP1 TSPO MRC1 PSMB9 GRIK2 NLRP3 COPG2 KCNQ1 PSMB1 NT5C3A RTP2 CDC42BPG ECE2 RAB1A BNIP1 JAG1 CD70 BCOR TUBB3 UQCRC1 DLG1 SIGIRR FGF13 CPT1A CDK6 TYMS DPM2 BMP2 KCNN3 FOXN3 TBL1X CKAP5 H3C7 TGFB1 CCL2 FURIN TNFRSF1B NLGN1 PFKFB1 DHX38 ASPRV1 SFTPD ARHGDIG PHLPP1 DDX56 TOMM22 GDNF POLA1 POLR2G DERL2 CREBBP LATS2 H4C13 CLK3 CANX MAPT HNRNPF CHRM4 SPCS1 ACKR3 CRABP2 KLHL2 GNS LEFTY2 SLC9A2 MAP3K6 SLC13A3 BNIP3 AKAP10 CIDEA GUCY2C PSMD10 RDH11 CARM1 TUBB6 TRAPPC4 POLE4 GAS2 RHOA E2F1 KIF25 UPP2 ATP7A GTF2H3 PDE4C STIM1 HIPK2 CARD8 MGST1 CFTR OR10P1 EDN3 CCR5 NDUFA13 HLA-DRB3 MAPK9 FGD1 CHRNA6 PIK3R1 ME2 DAPK2 PTPRU SRCAP SLC22A4 SEMA4F GOSR2 CCNT2 GNAS NECAB3 CHP2 CDH24 SULT2A1 COPB1 ANAPC2 PKD2 GJA8 NUP62 AKAP7 TGFB2 CPNE1 GNG4 GRB2 ASB8 EGR1 MUL1 STS GPR135 GOT1 MGAT3 SFSWAP GSK3A CNTNAP2 MKX POU4F1 COPA CEBPZ SRPRA RELA GATA4 LRRC4C PRKAR2B CSNK2B CRNKL1 PSMD12 STX4 KLF11 NUP107 ITGB8 PSME4 PKM MED6 EIF4G3 COIL LDHA HADHB NCK1 TRAF6 H2AC20 RAB11A H4C8 RPLP2 FGFR1OP2 RAD9A MARCKSL1 RPS20 RAB14 HSPB1 FTCD NMUR1 TRAT1 CACNB3 KLK3 ADRA1B MAN1C1 NCOR1 PSME1 LMTK2 PLA2G4B CFHR1 CLP1 DR1 CCL25 MTRR COL4A1 IL4 TAF4B FGF2 NRP1 SNTB1 CHMP1A CKMT2 SLC30A8 SUV39H2 CCL26 CETN1 PSMD4

Column: 41598_2018_25357_MOESM4_ESM.xlsx-Pathway_database-Unnamed_52
Caption: we queried the induced DE genes in the MSigDB database32. Nine of the top 1**5**  Supplementary table 5
Genes (665): TPO CFHR3 VPS4A PNKP INCENP FPR1 ADRA1D IL12A MYC MYO16 TPK1 BBC3 LYN CLN3 MT-CO3 PSMD6 TCFL5 PSMF1 MRPS10 H3C8 CDK5RAP2 LPA SYK BTF3 SPRR1A HPRT1 CNGA3 ARHGEF10L RAC1 CDC123 CHRNG KCNJ4 KLHDC3 GJB1 COPB1 CPT1B TEAD3 STEAP2 BACE2 TRAF7 UBE2I EIF2B5 COPZ1 DRAP1 EIF4B DYRK2 GCH1 DMC1 RRM2 TYRO3 SLC31A1 CDC7 AP4B1 DUSP2 BCR CPSF1 MRTFB PTPN11 MAP3K10 FGD2 CTSD NUP214 ATN1 CHRNA7 CD36 HCCS HIRA COX8C EIF4H CCL24 PIK3CG AP2S1 PDGFD CXCL10 BPTF DAPK2 JAG2 CDK11A HGS CCND2 EIF2B3 NCSTN FURIN CHFR CREBBP IFNA21 KCNB1 H2BC21 SPTAN1 PLA2G10 MUCL1 PSMB8 NOD2 PPP2R5B BSN FRS2 SF1 GLRA1 UBA52 FSCN1 HIF1A CIT NT5E SLC13A5 OSGIN1 HNRNPH3 NHEJ1 PPP2R5D TOM1L1 NOD1 JAM2 EGFR INPP5D PAG1 PDLIM5 UGT1A5 KIR2DL3 HCFC2 H3-5 MDGA1 GPC1 SFTPD ICMT HK1 CDC42 CDA POU6F2 ANKRD1 DAPK1 STK11 MASP1 COX11 NCF1 NDUFA2 FBN2 SHH BNIP2 POM121 USP11 PIK3R3 DZIP3 SLC38A5 SGSH POLR2M TUBB4A ASB9 CLCN3 ILF3 CXCL9 NCOR2 MYD88 ATP7B PTPRD CTLA4 COG7 THBD SLC34A1 ILF2 KCNA4 FGFR2 BDKRB2 BCL6 SF3B3 KRAS NRP2 ELOVL1 ZIC2 SMAD4 CACNB4 CX3CL1 UBB VAMP7 GLRB ZAP70 PRKCA ANAPC4 PDE4D TGFBR1 H4C3 SNTB2 GALNT8 SAC3D1 PCDH1 APLP1 COL5A1 XRCC6 FOXP3 CREB5 AP3D1 NUP133 GNG5 RAB22A CELF3 BRCA1 ANLN RELA PITPNM3 MAP3K7 SDCBP DAG1 KRT85 NEDD8 PLCG2 DLG5 CARTPT PSMD11 PSMB10 RHOC CDK7 VEGFB ATR ITGA8 NCK1 TGFB2 ITGAM DST PAM LTB4R2 THY1 APP SFN COL13A1 MRAS USP8 PEX10 POP1 LDHB CDK5 RAB11FIP2 COL4A2 CCR4 TLR2 CYP3A7 MRE11 ORC3 ANG RPS21 PRKAR1A TERF1 PLIN1 CLCF1 CCKBR PTPN2 MAP2K7 IRF7 TIMM9 BCL3 PIK3R4 ITGB6 CD40LG CBY1 CDK9 MAP3K1 ARPC1B CXCL8 OXA1L GHSR UGT2B15 PSMD13 MTHFD1 DDX39A NMUR2 GTF2F1 PARD6B CADPS GAB1 PNPLA8 TBL1XR1 ERCC6 GLIS3 POLR2C OR1D2 LAMA3 NFKB1 TPR PSMC1 CXCL13 H4C4 BECN1 DAZ1 CNR1 S100A11 FBXW11 CPNE3 LILRA1 UBE4A BMPR1B MSN FOXN3 SAA1 ATP8B1 BARD1 GOLGA3 PRKAG3 ORMDL1 AKAP11 BCAR1 COX8A RAB26 TBXAS1 STK3 DES RPS10 MGAT4A HTATIP2 PFKM SLC34A3 POLE2 ERBIN LETM1 PYDC1 GABPA CMPK1 GCNT2 HLA-DRB4 SOD1 DDX25 HTRA2 MGMT CD27 ADGRG2 PDE3B NDUFB6 RPS27A UQCRB STK24 MT-CO1 CSAD WBP11 PSMD3 CDC26 ADAM9 NEK2 PRF1 DNAJC6 PIAS1 TNXB SLC25A22 FOLR1 CCL2 SIRPG SLBP CAPN1 PTPRJ IFT57 H3C12 FLI1 GJA10 FKBP14 RNF125 SGMS1 CLOCK CHEK1 MAD2L2 KCNK5 UBE2D2 CPA1 NPM2 GBA2 GEMIN5 BRD8 PNPT1 BCL2L10 CETN1 POLR2A ECD NAA16 CHRM5 ADRB1 MMP9 HSPB1 STUB1 CASP3 TAS2R9 RPLP0 APOBEC1 CLN5 GRB2 CYP46A1 H2AC18 MMP1 NF2 ITGB8 GALK1 NLGN1 ADAM10 GABBR1 NFKB2 CASP8 NDUFB7 CREG1 GUCY2D PPM1A CCR6 CHST7 CHRM1 MSRB2 PSMC2 CACNG4 RIPK1 MPZL1 SYCP3 CEACAM1 SF3A3 MED20 NF1 H2AC8 DNAJC1 CD81 TAMM41 PLA2G4B PGS1 COL16A1 ARF6 PLA2G4E TP53 B4GALT7 P3H4 GOT2 EXOC4 IFIT3 PSMD14 DLGAP5 H4C8 CIDEA AQP7 UBE2N SMAD2 F2RL2 COG2 MAPK9 MVK CCR8 KCNA6 AVP MGST2 CCL16 EGR2 ERN2 AGPAT2 GRM2 MCM4 BCKDHA RBM14 ITPR3 DAPK3 NFKBIA KCNN4 MAPK8 PSME4 OBSCN BMP4 PRDX3 RB1 GTF2H4 CHRM3 H4C9 ARIH2 GRB7 ENO1 NOTCH2 EREG GSN PIGC TBC1D8B MFN2 BIRC5 UCN2 SLC17A5 PLA2G6 SOS2 RAPGEF5 MDM2 EIF3C LIMK1 E4F1 KCNH5 CARD11 FGD5 MAP2K1 CCL27 KEL PEX6 RRAGC BLZF1 IGF2BP2 CCR1 DIO2 ME3 NUP155 PPOX PCOLCE2 PCBP1 AURKC FGFR4 SMG1 FOXH1 TACR2 WWOX RASGRP1 RALB UBE3C SNCAIP KPNA1 DCTN2 GFPT1 PIK3CA TAF5 FZD7 MAP3K11 BCL2 HJURP TAF1 BFAR EYA1 MSRA PFN1 NFIL3 WWP2 DEDD PRKCI CLRN1 XDH TENM1 DUOX2 MET SEC61B TUBA1A EEF1D ELOB TCF7L2 FFAR3 PTPRZ1 KLF12 MAPK1 MLST8 ZER1 PPARD PROK2 PPP2R1B CTSB DUSP16 KCNQ2 OR10Q1 EIF2B2 BRAF CIB1 PPP2CB SDCCAG8 STX6 CHST15 PSMD10 MED7 COPB2 POLR2H DUT GNG12 PPP2CA MAOB CTSE NLRP12 SLC9A3 SULT2B1 ALK GIPC1 GCG CDKN2D COLGALT1 POLR1A CEP250 BTK BNIP3 CDHR5 GNGT2 MCM2 MAPK11 GLO1 SOS1 SCARA3 DLC1 MT-ND1 CCT2 PKHD1 GRM4 PLA2G1B CEBPB GPR139 ADORA3 NEK11 CHRNA5 PSMB3 CCR5 GABRR2 NUP85 PTEN PSME2 CRIPTO CXCR4 JMJD7-PLA2G4B RAF1 DLG1 E2F6 RGS3 PIK3R2 FMOD ETNK2 CCR3 RPL18 EFNB1 OAS2 POLA2 CDH13 SLC12A4 MAVS TOMM40 PPP3CA SAT1 PELI3 PSMD2 CSNK2A1 XPC DPM3 CFI EZR UGT2B7 GLI1 CHSY1 ZRSR2 ILK GUCY2F MAPK13 RUNX1 CLK1 GALNT15 DHCR7 IFNK HLA-DPB1 LST1 NOCT RDH12 NRG1 NCOA6 GSK3B LATS1 GNAS ROR1 NFAM1 LIG3 CYP4F2 PSMD5 POLR2F CALCR ARIH1 CADM1 SPTBN1 B4GALT1 KCNH1 KCNJ6 CCL23 PCLO ATP2C1 WNT7B EXT1 ASF1A DCC

Column: 41598_2018_25357_MOESM4_ESM.xlsx-Pathway_database-Unnamed_53
Caption: we queried the induced DE genes in the MSigDB database32. Nine of the top 1**5**  Supplementary table 5
Genes (659): RPL22 RPS23 KCNH2 BUD31 SLC3A1 LIPE DYNC1I1 ECD BCL6 CHST8 DUSP2 PTPRC SSNA1 FGFR3 RPS6KA4 FGD6 MAPT CPSF3 EYA3 ENDOU BMF MNAT1 FBXW7 PLCE1 UMPS COX4I1 HNRNPR TGFB2 CAPNS1 UGT2B17 MAP3K11 NRTN KCNC2 DMXL2 ITGB1 CSNK2A2 GSK3A SOS2 MASP2 ATP8B1 CLN5 PRKCD PIK3R1 ARFIP2 LRP1 KCNQ1 EIF4A3 PTPRM UBA52 PSMB2 PSME4 ADRA1A DAZL PPP2CA JAM3 EIF4G2 MYLIP TAF1 CETN3 H4C5 INHBA CALR BCAR1 DCTN3 AQP8 PSMC2 CCR9 BNIP3L PIGF U2AF1 POLR2B TLR8 SOD1 TRADD KCNA5 CHSY3 CDC42EP1 MT-ND2 DAXX SF3B4 F2RL3 MGST1 PFKM SPN CIZ1 CLDN16 MSH2 GSS IL10 NDFIP1 RDH16 EIF3D FST PSMC3 GOLGA4 TGFB1 NDUFA3 CDK5R1 PLA1A MTHFR PSMD11 NCAM1 CDK5 LILRB1 ARPC2 CDCA8 COPS2 PAFAH1B1 BACE2 CLIP1 GAD1 CAV2 SQSTM1 PLA2G5 NEK6 GJB5 FZD8 DPH3 COPB2 GPX1 CCR10 AQP1 PTGDS MFN2 HSD3B1 DMPK GTF2H1 EID1 PDE5A DYRK3 NR0B2 IL4 IAPP CCL3 PSMD7 COLGALT2 PPT1 PPP2CB DDAH1 RAB27A KRT9 CHRNA1 MGST3 TGS1 GIPC1 NLRC3 PRKAR1B CYC1 RAB2A GFAP TAF6L PSEN1 H2AC19 WNT8A EDEM1 FPR2 CFHR1 PTPRE BLM ATP6AP2 PTPN21 POLR1G NRAS CCR8 SF3B3 UNC5C SGMS2 CD38 SAT2 SNTG1 F2 FRS2 TIMM50 IGF1 PHB1 H4C9 KIR2DL4 SYNJ1 GCNT3 SAE1 PML RICTOR CYP4F3 CDK11B CLN6 PRIM1 TAF1L GJB2 CXCL11 PCNA CDO1 HRAS BIRC2 VEGFC RELA CD7 MCM5 AKAP12 BMP2 TNFSF15 STK38 PLEK CXCL16 PRDM1 KCNH6 OR1D4 ROR2 SCARB1 CNGA1 CAMK2A VBP1 TPP1 NFKBIB DARS1 BRCA1 RHOG CLP1 GNG7 CCR6 TSHB EIF5A POLR2I MDGA2 RALBP1 GJA1 NCOR1 TBCA CFP GSN CPNE6 MGAT4B EEF1E1 ZER1 RRM2B MAPKAPK2 GRB2 GDNF IDE UBR3 ANAPC5 GCGR PPP2R1A JUN GCK CTSF BRIP1 HTR3A PRICKLE1 CYP46A1 COX8C LAMTOR5 ADAP1 CCR4 CASP8AP2 EZH2 STIM1 AP3M1 MCM3 CACNG5 BTLA NUP35 NHERF1 CLK2 CCL1 BMAL1 TSPO NOTCH4 CX3CR1 EPAS1 POLR1B INPP5E PDGFRA CRIPTO GCHFR POLD1 TJP1 SLA2 SIAH1 GJA3 AVIL PLA2G4E PDZD2 PPP5C MT-CO2 F11R CCL25 ATXN1 BID PHOSPHO1 CCND3 GOLIM4 ITGB3BP AP4M1 VASP BCL10 CPB2 PPM1B CHRNA7 LMNA FOXC1 PDZK1 LCK CRYAA CRNN KHSRP GUCY2F NOD2 RGS4 MIOX CDKL1 NDUFB8 HCK GATA2 VCAN NLRP3 MTSS1 CD40 PLPP1 ST3GAL1 KCNQ3 E2F1 HDAC5 IL20 CREM GFPT2 HLA-DQA1 MAPK8IP1 SLC4A1 AMOTL1 PHF5A CDKN1B NRDC MAP3K1 DDX3X LARGE1 ELOVL2 SOCS1 CEP290 PLK1 GRM3 FZR1 DSCAM NOSIP DNM1 PRKCA RPS6KA5 IPO5 CHMP1A PLA2G12A H1-7 BEST1 CRH OSTC TACR3 BCL2L1 RAC1 FYRD1 FSCN2 P3H4 CCT8 GNG13 CREBBP SPACA3 PFKP NDUFS1 FGF10 PLOD1 NPC1L1 EPRS1 NRG2 TOMM20 CDC40 PF4 APOBR TREX1 MSTN HOXC6 KCNJ5 UQCRC1 APOA5 TP53 ITGA9 ASH1L PPP2R5C LIG3 PRKCQ DEDD2 SLC25A3 SLC9A5 CCL20 FOXO4 TUBB4B SEC61G BAX DLG1 H2AC14 AVPR1A PIK3R5 STK4 NINL BIRC5 SASS6 CCL28 CNOT9 MBIP PSMB4 CEL MITF MARS2 VAMP8 PSMD2 EPM2A SIRPG SMAD3 NCF1 TRPM5 NCK2 NUP160 CFL1 WBP2NL RASGRP4 ELK1 CCL23 NPBWR1 EIF2B4 AGO1 KCNAB1 TFAM GZMB MAP3K3 TMPRSS6 CTH TAF6 ESAM NCSTN RASA1 ATP2A2 HAPLN1 CLCN3 MDM4 CADPS GBE1 GALNT5 MYH1 PIK3R3 MRPS11 LEF1 MAP3K9 MLF1 TUBA4A H4C11 RAC2 OMG KCNMA1 DAPK3 THY1 MAPK12 PVR ITGB7 ILF3 PPP3CB RHOA MAP2K1 PEX11A TFPI NT5M ZBED1 MED21 H2AC1 MYH9 NF2 CCNH EGF DDX25 MAPK14 COPE CLN3 BCKDHB PSMD4 PSMD6 TNF XPC TRIM23 HRH3 COG3 AGPAT3 MAPK10 SIT1 DAPK2 NEDD4 MSRB3 TOMM40L BMX BFAR DHRS9 CDC16 EGFR COL5A2 COL4A4 MC4R GSK3B CEACAM4 EXT2 CNR2 APOA1 NUMA1 POLA1 CENPC HS3ST5 RPS11 CRTC1 GABBR1 CACNG1 CD47 POLR2D ARL4A PPARA FLG CARM1 PEBP1 CCL17 COX15 RXRA CDCA7 OAS3 FRS3 LYN CNGB1 HNRNPD MAST2 DDX39A ORC4 PELI1 C3AR1 PSMF1 ECT2 SPTBN2 GLRA2 GMEB1 CYCS RPS27A POLR2G KPNA2 NFKBIA TGFBR2 CCT3 NUP188 H3C15 SYT3 KLF4 TGFBR1 PPP2R5D COLQ GCG MMS19 SLC39A1 EGR3 MAP2K2 GLI2 H4C4 NFKB1 UGT1A6 SLU7 MAPK3 CHEK2 HTATSF1 CPLX1 UBE4B ISG20 PSMB9 HIVEP3 RPL18A TFCP2L1 MTOR EIF5 GPC2 CTSE CHRNA9 IFNW1 SULT4A1 PSMD14 ERAP1 ADRA2A FIG4 NHEJ1 CHRNA4 NCOA6 CD74 MAP3K8 H3C10 RPLP1 PSMD3 GUK1 KCNJ9 RNF135 CASP9 CNR1 DNASE1L1 B4GALT7 PLS1 PATJ ATF1 PDYN IFNA4 GALNT15 GADD45A RIPK3 MED8 ANXA1 GABBR2 BNIP3 LAMB3 COASY IFITM1 EXOSC10 CHUK USP9X MTIF2 PLTP AP3B1 SLC12A7 PPP1R8 BMP6 CDK6 DUSP3 ARID1A PSMD12 TERF2 COP1 UXS1 OR10R2 ADRB2 UBE2D3 KCNK6 PPM1A NCF2 CHRNA6 FGD4 BCL2L11 NPLOC4 SF3A1 NUSAP1 MYO16 SPRR1B BCL2 SERPINB13 LAMA2 SLC14A1 KCNA1 TFRC CXCR2 STK36 PAX2 PLA2G2A HACD3 HLA-DRB5 CCR5 BTD GPR17

Column: 41598_2018_25357_MOESM4_ESM.xlsx-Pathway_database-Unnamed_54
Caption: we queried the induced DE genes in the MSigDB database32. Nine of the top 1**5**  Supplementary table 5
Genes (641): CEP290 KCNA10 HERC5 PSMD13 ANG IL10 CREBBP PRKCE GIPR APBB1 NFKBIE GRK1 TUBA1A TUBB KCNMB1 GATAD2A EPB42 DDAH2 CCL18 DAPK1 NFKBIA TNFSF12 SLC3A2 PSEN2 APOE NOP58 DDX3X CCL3 DUSP4 CSGALNACT1 FPR1 DAPK3 NSDHL CLK3 INHBA RASA2 MAP2K3 MAP3K2 MET TFRC FOXN1 EIF4G3 ADRA2B MBL2 PLAAT3 EPC1 GLA HSPB7 CTCF GLYAT RGS5 CDK7 OASL BCL2L1 CFLAR PIGK PEX11B H4C6 LDLR PPP2CB EIF2B2 EIF5A SMNDC1 INS DGKE CCT4 TBCC CDC20 CTNNA3 RSF1 SOCS5 MAML1 POLD2 TOMM22 BTRC MAP2K2 DNMT3L F11R BTG1 CPLX2 VEGFD NHP2 ST3GAL2 CLN8 DCTN4 GJD3 GAD2 CGGBP1 CRH KIR2DL5A UGT1A7 MAPK11 CUL5 PIF1 PLG PLA2G5 KAT2A KCNG2 TGFA CDC42EP2 TNF PSEN1 H4C12 UBE2C SOS1 AP3S2 OLR1 APEX1 BMP7 WNT8B NUP205 TBK1 CHRNA2 PLK1 CYTH1 TPMT INTS11 SFPQ GNG2 UQCRH SLC14A2 PTPRR TNFRSF1A SLC25A6 BPTF TNP1 CXCR3 RND1 CDH13 SPTBN4 YWHAH MAP3K5 F5 KCNJ6 GTF2A1 PF4 GABRA1 CCS CDK1 ITGB8 CIT RHOC RAE1 PIK3R2 AGPAT5 SLC4A2 CALR HSD3B2 DAZ1 RPS6KB2 GHRL CYP46A1 ARPC3 AVEN BOK DMBT1 PSMD8 PAK2 GOLIM4 COPG2 TRIM23 XCR1 AKAP4 RPS27 KCNH3 SCIN COX4I1 COX4I2 PRKAR2A MT-CYB CRHBP BUD31 CEP41 NRG3 LRPAP1 SMAD2 POLR2E EGFR NDFIP2 TGFBR2 PDIA4 KDELR1 GLIS1 MEN1 PTPRN2 ADRA1B NRDC CCNT1 TREX1 CCL4 UBR5 LMNA GAL3ST1 HPRT1 ITGAV FGF18 CRK PSMB5 H3C14 CCL11 NR0B1 PAICS CTSG CACNG2 BCO2 POLR2J TUBB6 DDX20 PLA2G2C MEA1 BCR IFNL1 GCA PLOD2 PLEKHG2 IL12B GABBR2 CANX COPS5 XCL1 ME1 POLD1 GPC3 COPE CASP9 CERK MAPKAPK3 PPARGC1B PGRMC1 STAT1 NGF SIT1 RASSF1 PPP3CC BMP4 EDF1 DAO NUMA1 HSPA1B TWIST2 NFYA ATP2B2 PSMC5 COX18 MAD1L1 SMAD4 MUSK CNGA3 NFS1 UGT2B28 SOD1 CD40LG PCSK9 TRO FGFR4 CNPY3 PSMC3 SRC TGIF1 ERBB2 MTIF3 CRYAB HERPUD1 DUSP22 PEX16 SRGN XRN2 CDC42 PSMD12 STIM1 GSTP1 NUSAP1 CCR8 GNG8 PLA2G4A DDR1 ARL4C PSMC4 SCUBE1 NOLC1 EIF2AK2 CDKL5 PIKFYVE RDH5 F2R GDNF THBD LILRB2 ENPP7 HLA-DQA2 AQP4 SOCS1 PLA2G6 UBR3 HTR3B GADD45G CLDN16 TNNT2 PRKAA1 AP3B2 ELAVL2 CUL1 NRP1 KCNA6 BIK DSCAML1 CCL22 DYRK2 NEURL1 UBA52 MCM6 GIPC1 CNR2 LAMA1 GLI1 RIPK2 PLA2G2D UBE2E1 PODXL2 SLC39A10 DMD FGD5 EXT1 NARS1 MAPK8 BAG1 TOP2A GRM4 COMP BRCA2 CLN3 FASTKD4 CBY1 RALGDS LDB1 CYP4F8 BRAF PTPRH BCL2L10 EIF3A H1-0 NPBWR2 APOC1 CHRNB2 PDGFRB DUSP16 SYNJ2 OR10S1 RPLP2 APC LAMC2 CLIP1 HLA-A PSMD3 PPARA ERCC6 GOPC MCL1 EHF COL4A3 TAF10 PRKCD TGOLN2 IFNA5 GNAI1 ITLN1 CXCL1 PML NDUFS2 PICK1 POLR2C PRKCB SNTG2 TCIRG1 BLNK COL4A6 PLPP3 FRS2 HMGA1 CCR6 PSMD2 COL6A1 GLRB EDEM2 RB1 TIPIN E2F6 NUP37 HNRNPUL1 TINAG NCAN PSMB3 EID2 FBXW8 PTGES COG1 MPG NR4A1 TIAM1 KIF18A HOXA13 COG7 EGF NDUFA13 HSBP1 GJA4 PTPN22 MTM1 WAS GSK3A EXTL2 HACL1 RPS24 H3C11 TJP2 RPL27 NTHL1 CREB1 BCLAF1 DNM1L SLIT1 MAP3K12 NR1D1 FZD9 OPA1 TSHR CHST9 GSTZ1 DDX43 PHB2 LPAR2 BNIP2 MT3 PSMC1 KPNA3 DBNL XRCC5 GOLGA5 UGT1A1 GTF2H4 BIRC3 MRPS12 MAP2K1 PELI2 CCR5 TERF2IP MAPK13 H2BC1 POT1 EIF2B5 IL11 KCNH7 MCHR1 PIGG CD74 MAP4K1 MAPK1 NDUFB9 H4C11 PPP2R1B CD48 BNIP3L NECTIN1 AQP9 RGS3 NRAS VWF KRTAP5-9 PPP4R2 SF3A2 HSP90AA1 H1-1 RPS27A RAB27B ETNK1 PPARD PPP2R5D ATF2 ITGB2 H2AC20 FAM13A MSH3 CBFA2T2 BEST1 IGF1R PTPN11 KCNQ2 BID ORC5 INPP5K RIPK1 FURIN CREG1 URI1 TP53 SLC9A6 BACE2 CHAD MYH10 PRG3 NCOR2 NHERF4 KCNQ5 MGST2 BCL10 CD24 HRAS MGAT4C MYC H2AC4 REL SGPL1 COXFA4 PSMF1 ADAP2 DKC1 KCNAB3 CHRNA7 RXRA CCR2 GAST NCF2 SMS TREX2 TAF9 USP9Y CCR9 PGAM1 POLA1 ARHGEF2 PREX1 MED22 MOG SUMO1 CYP4A11 MT-ND3 RAB3A CHEK1 NCK1 RAC3 PSMD4 KCNK7 MNT GALT POLR2H IFITM2 KLK2 FYB1 PPP2R1A HIP1 SLA2 POLR1C ARPC1B OR1D5 MAD2L1 GBF1 FIGLA AMTN CAMKK2 IMPG1 HDAC8 PSMD5 H4C5 TSPO DEFB103A CDK8 GCNT4 TPTE SERPINB5 RPL19 ELOVL3 RELA CXCL2 GCNT1 BRD7 YIPF6 SLC12A2 KEL BCAR1 GH1 CDKN1C BBC3 HIF1A ADRB3 SMC1A CPN1 PLRG1 NOTCH2 SPI1 CELA3A CDK5R1 ASH2L KPTN ITGB1 GAK PSMD7 SPHK1 RPS12 ATF6 C5AR1 PPARGC1A CSNK2B IHH RYK YWHAB BSND PRIM2 MBIP NCOA6 AVPR1B ILF2 CCL26 EYA4 SCP2 CRYAA U2AF2 MRAS CDO1 PDE6A TAF5 NFKBIB EIF3E ZMIZ2 MOGS MT-CO3 NRXN1 MC1R GAB1 PISD CDK12 FBXO17 SLC12A9 APOA2 DNASE1L2 AURKAIP1 SKIC2 RAF1 EPYC STK38L CERT1 MCM7

Column: 41598_2018_25357_MOESM4_ESM.xlsx-Pathway_database-Unnamed_55
Caption: we queried the induced DE genes in the MSigDB database32. Nine of the top 1**5**  Supplementary table 5
Genes (626): NRAS H4C13 IMPG2 POLD3 NDUFC1 BCL10 ARPC2 GRB10 ELAVL4 RHOA GSK3B CDKN1A SLC39A2 PSMC2 PPARD TBCD GPAT4 GRM7 GMFB NR1H4 CREM FGF4 TPI1 GRB2 BRAF RPL27A CREB3 CRTAM GCLC COX5A SERPINE1 BUB1 PSMB4 PLA2G10 RPS10 EGFR CRHBP BFAR XRCC6 GTF2A1L UGT1A10 KCNQ3 POLD1 COPZ1 UROS TRAT1 CTSH ZAP70 PIP4K2A API5 KCNH8 CHD1 LCK DNM2 KIF20A NRCAM RAD9A COLQ CPNE3 ARHGEF9 NEK6 COX4I1 COG2 UGT2B4 CHRNA3 CYTH2 COX4I2 MFN2 GAPDHS PTPRO CDK16 IVNS1ABP MAP2K2 EIF3C MTREX H4C8 SNU13 LILRB3 CBFA2T3 HNRNPUL1 TRAF2 TPD52 PSMD9 CYP51A1 MCM7 CREBBP CEP57 ADCY3 RIPK1 H3C12 SLC9A7 PPBP PLPP2 GCNT2 NME2 GLI2 ST3GAL3 TUBA4A TSPAN8 MRPS15 BTK AQP5 NOD1 AVPR2 NF1 CANX EIF5A H2BC21 MYO9B DCX WRN CRHR1 ESPN PPP3R1 CUL1 KLKB1 APH1A TGM1 TUBD1 FOXO4 BOK NDUFS4 HCRT CPNE6 LAMA3 DAD1 FGD1 IL11RA IMPG1 IPPK PLCB1 DNAJB6 UGDH CDX1 MIS18A FCGRT SP1 PPP2R5E PPIE CMPK1 PLA2G1B RABEPK PFAS HTR3C GNAI2 PLAT NUP205 PSMD6 PSMD8 RPL27 PHGDH UBR5 CNGB1 MYH11 PPP2R1B POLR2D CCT5 TMPRSS6 DDAH1 CRTC1 EID2 APOA5 F11R CCR1 CCT8L2 ZBTB18 XCL2 BAG4 CCL3L1 MAP2K4 KCNA2 INS DAZL KCNH4 ARNT WNT9A CD14 DNASE1L3 CCR3 GALC PRDM4 NOTCH4 PSMD14 HYAL4 BECN1 LAYN PEX11G BMP4 VCPIP1 IRS1 PPP2R1A PSMD5 HTR3A APOC2 EXT1 GYG2 ERCC1 MAP3K13 KIR2DS1 B4GALNT2 CDK2 FXYD1 PRKAR2B KCNMB2 CHRNB3 KIT FAH PSEN2 SLA2 EMP3 H2BC3 DYRK3 RPS13 CUL2 SUGT1 NHP2 H1-6 SF3A3 ADAR HLA-DRB1 CCT8 CHUK MAML2 AZU1 CCL5 NCK2 USH2A PKD2 IMPDH1 CRYAB NCK1 TGFB1 MAD2L1 MOAP1 TUBB4A KCNMB4 CHI3L1 MAPK10 ARNT2 HNRNPDL SKP1 TNFSF14 PTEN CDC23 NECTIN2 GOLIM4 H3C13 FAM13B KCNK1 APOL2 CRISP1 OR1E1 STK4 P4HB PMS1 MRE11 MAPK9 GALNT15 AP4M1 LAMTOR5 PIGA UPF3B NPM2 IL17F AKAP7 IFNA6 SHH HGF ERCC8 GDI2 SLC15A1 GCG POLR1D BNIP3 TOPBP1 SGPP1 UBE2G1 ITK RBL1 PAFAH1B1 ADRA1D PLOD3 BCS1L PYCARD CERS1 RDH8 FOXO1 MTF1 ATF4 FSCN2 SFSWAP CALR PTPRJ F8 NRG4 CHD2 DBH CXCL3 PTPN3 POLR2I GLIS2 FPR2 DIRAS3 ADRM1 RAF1 HTATIP2 FBXO2 KPNA4 CCL13 RGS6 DAPK2 ELF1 NRXN3 H1-1 LAMA1 ADRA2C THPO FGD6 RYBP NR2F2 ITGB4 RPL22 ZFYVE1 MAPK14 SLC43A1 HIVEP3 TBP STING1 CXCL6 GLUD2 PLCG1 CLN6 PTAFR GABRA2 CACNA1A EXT2 RAD21 WAS PAH MYNN UBE2N TNFRSF1B H4C6 GRPR TUBE1 STS PIGH MAPK11 TERT PDIA5 CCL3L3 MGAT5 EIF2AK1 MYO16 VWF PAICS STAT1 POLA1 TOMM40 BIRC3 SLC13A2 PMF1 SAFB FXYD2 BBOX1 ROCK1 CD80 DOCK4 HSF4 GAS2 SRM PSMB6 BRD8 HDC NRP2 CPT1A SOCS5 GOPC MAP3K3 BCL2 PICK1 GTF3C1 CHP2 CCL19 CELA3B KCNJ11 PAM HOXD13 RAB28 SURF1 BDH1 DGKZ PPP1R9B SNRPD1 RB1 BRCC3 AP3D1 EIF4H NUP210 NR5A1 RASAL1 DGKD ITPR2 BASP1 ANPEP COL6A2 IL31RA ITGB1 LTBP4 PDE6B GNGT1 TM9SF2 CSGALNACT2 TIAM2 TNNI3 DNAJB9 BIK RGS4 MAML1 MEP1B CDON BID TP53 ST13 CREB5 CABP4 KDELR2 EID1 LIPA NFYB BMP6 PSMC4 PIGO CBLC EIF3F GAN LAMA2 HRAS ARPC4 CHRNA9 THEM4 LSM10 TP73 PRKCG BCAR1 RPS27A IL10RA TAF11 EIF4A3 CLN3 UHRF2 CHFR CR1 CDK9 CIAPIN1 SDHA VIM KCNB2 PTGES2 NOS2 MBTPS1 KCNMB1 NFKBIB PDCD4 CXCL10 PECAM1 GALR1 PMPCA NR4A1 CCR7 MAPKAPK5 DDX43 NFAM1 GNPAT CD58 GOLGA5 CCDC88A H4C12 GDF15 CLN5 RAP1A CIDEB IRF2 PRG3 CHST2 GOLGB1 CLIP1 DUSP5 HADHA COPG1 SLC4A3 MIS12 MAD2L2 MPDU1 DAZ1 TCIRG1 HELLS CCL28 STAT3 MSH5 PSMA1 OR10T2 FRS3 CD70 NTRK1 MGST3 RIPK2 BMPR1A RPS25 DDX25 CDKN2A PABPC4 BSND PSMD4 CNIH4 PLA2G2E CAND1 ROBO1 SPTA1 CX3CL1 NDUFA9 URI1 GNG3 POLE PSMB8 VEGFD NUP214 PGM5 ATP2C1 GALR2 COPS5 RELA NDUFA5 CD79A KLK1 POLR2K PRKAA2 KRT19 SDCBP NUP43 GLG1 CARD8 EDEM3 GJA5 ELOVL4 CYP4B1 DDR2 MT-ND4 DDO PIK3R3 MAPK1 BRCA1 DDX54 UGT1A8 MYC PTPA KCNS1 MDFI POLR2F TGIF2 PGAM2 NCF4 GOSR2 RABGAP1 STIM2 UBE2D2 GHRL PLA2G6 PDGFA BOLL DUSP4 GHSR CXCR4 SHROOM1 MORC1 PGRMC2 FMR1 MUSK PSMD13 NUMB CDC42EP4 PELI3 GPC4 ERCC2 PSMD3 PSMC5 RANBP2 CCL27 SSPN POTEM SPDYA ERCC6 GML CDK10 OFD1 SOD1 KAT2B MED23 APC OAZ1 DOLPP1 PLXNB1 CCR6 ANGPTL3 ICOSLG TNFAIP1 H2AC6 IFITM3 PPARGC1A CD52 CPSF6 NDUFS3 SLIT2 RPL23 CETN1 DYRK1B MAP4K5 SMAD3 HSF2 PDE3B SKAP1 TCF7 PLA2G2D C3 ATG12 CACNG4

Column: 41598_2018_25357_MOESM4_ESM.xlsx-Pathway_database-Unnamed_56
Caption: we queried the induced DE genes in the MSigDB database32. Nine of the top 1**5**  Supplementary table 5
Genes (616): MSH6 NPY1R ARPC3 BCAT1 CDKN2A MYH13 CERS5 PPT1 KIF1C PPBP POLA1 MED24 PSMD4 APOC3 CSPG4 DRC4 H4C13 CLN8 MLEC PEX16 TESC CXCL11 EPB42 PRG3 MAN1A1 FOXO3 ADRA2A POLR2L CARD8 PRKAB1 GJA8 RELA PAFAH1B1 CHRNA4 ANOS1 GRM8 NRG1 BNIP1 H1-5 DOCK2 NSD3 PTPRM SKIC3 ITGB3 UBE2D3 GOSR2 MUTYH GNGT2 PSMB5 DDX56 NLRP5 AQP6 TBCE LGALS1 RHOB JUP GCNT3 TGFB2 CDK13 TNFSF15 CHRM1 PPP3R2 PDGFB ADCY10 IMPG2 FXYD3 PLCB1 EIF3D ERCC4 SHROOM2 RAP1B TUBB GOLIM4 PPP6C CRP PPP2CA STON1 FBLIM1 GMFG GLRB KCNIP2 BMPR1A PLA2G2A MAP3K4 CD160 EIF5 CXCR4 EID1 PSMD5 FGD3 GJC1 VCP TRIB3 SLBP COPG2 MCM8 HCRTR2 BAK1 DDX20 RPL23A EXT2 PSMA2 CACNA1B PTPRR HCRT RNF19A POLE S100A12 IFNG ETF1 UGT2B7 CREB3L1 PSMC3 LFNG CCR10 BIRC3 CRISP2 TRAF6 GH1 CUL3 WWP1 AQP4 GRB2 PSMC6 ELOVL5 CPT1B ENG C1GALT1 PTGIS NOLC1 COL6A3 BDKRB1 HMG20B CIDEC CDC42EP5 NSDHL NRP1 PSMD9 MOV10L1 CYP7A1 ST6GAL1 LATS1 SMAD2 GSN ADCY7 IFNA1 NLRX1 PTPN6 PIK3R5 HTT GBA1 CHI3L2 CDC42 H4C8 RXRA TRIM33 LILRB4 RAF1 CIDEA CAP1 TCF7L1 STT3A GNG4 RPL27A TOMM5 COG3 RASAL2 POSTN PYGB SLC13A4 CRK KCNQ4 MIS18BP1 LIPC PRKCA FGF7 DDAH2 NHEJ1 ITPR3 ANLN LIMA1 CRYAA IL27 COX18 GSK3A PGAM4 GNPDA1 DEFA1 CARTPT CRISP1 ERCC3 XCL1 PPOX CHD2 BCL2A1 PTGER3 PTK2 COASY NUP214 CCR8 RER1 PTPN4 ATP6V0A4 IMPDH2 POLR1E KITLG NF1 KCNMB3 NCOA1 MAPK1 GIPC1 NFYC GTF2H1 HCK DAPK3 CD81 BMPR2 TEK GNAI3 APBA1 AKAP8 GAB1 ARNT2 HGD COX4I2 SNRPD2 BRF1 JUN HLA-A PIAS1 SLA2 PLCB2 CDC25A CDX2 GPC5 CERK MBTPS2 TINAG PNP CCL4 CFTR LALBA FGD1 OAZ2 DUSP6 HMGCR PF4 TREX1 P3H2 PDLIM2 APCS CHD3 PIGS NCK2 HEXIM1 CX3CL1 PDE6G ATF5 AGER GYS2 MAP3K2 TYROBP SRA1 YBX1 GOPC DAZL NUMA1 OR1E2 UGT1A3 SFSWAP MRE11 TYR CYTH3 MAPK11 KIF13B ERCC2 NUP98 UGT1A1 BCL10 ADRB1 PREX1 DHX38 UBE2G2 KCNA3 IRF3 PLCG2 CDK4 CHMP1A PSMD7 CLCF1 KCNS3 SPACA3 JAM2 CABP1 KIF23 MAX BRCA1 CREG1 CR2 COX5A PEX12 PAK1 SOAT1 STAT5A MAPK3 GMIP GBA2 MAPK15 PSMC5 IRS2 PTCH1 MYEF2 GNA11 HECTD3 CARM1 EIF5A HACL1 OPCML NECAB3 PMS2 CYP4F11 POLR2J SLC43A2 TUBB8 RIPK2 PPEF1 PLOD1 TAB1 PPARGC1A DYRK2 MAPRE1 GULP1 BRAF CYFIP2 GFI1B NR2F2 KCNK17 FGR PRKCD RPS27A NDUFC2 PSMD6 SKP2 SOCS5 APOBEC3F YBX3 ITPR1 PCK1 H2AC18 EIF2AK3 PLA2G2E NDUFS1 RPS14 PPIB HSPA1B BFAR BPTF FCER1G CD4 CNGB3 TFAP2B CCL28 NECTIN3 DOP1A MDFI CTSA EXTL2 PIF1 APH1B MAP2K4 OR10V1 BRSK1 KLK2 LAMA5 MET PPP2R5D KPNA5 AP3M1 PIGB VEGFA NRTN CTSK CD63 CCL7 CSGALNACT1 TJP1 HMGA1 EID2 NTNG1 SPON2 CEBPG TRPC3 MAP2K6 PSME1 CALCA PPP2R1B PYDC1 DGKE POLR2G PSMD2 PEPD SP1 RPL21 PLA2G12A TAF12 DDX54 MPV17 PPP1CC H2AC7 LAMB3 TUBB4B SESN1 CHRNB2 DAD1 SPTAN1 ITPR2 ATG5 CCR4 MAPK12 PEX1 ENPP7 FLNA CCL14 KCNC1 GABRA3 PICALM SGPP2 PLAU AGPS KCNK15 CDKN1B TCEA1 EIF2B2 PBRM1 VWC2 DERL1 PLA2G3 RBL2 GLIS3 RPL28 REC8 CD55 TNF INS MAML3 PIK3CA CLN5 MDM2 RDH10 CCL3L3 BCL2 HTATIP2 HDAC1 DICER1 CLN6 RAB2A NOD2 NLRC3 FPR3 PKP4 MTCH1 CACNA1A MAP3K1 DUSP16 CCNH COX5B SATB1 PTEN POLR2E CCL2 NFAM1 LSM11 VIP RPS26 ROBO2 CCT6A NIFK FARS2 TPD52L1 DNMT3A MINPP1 HTR3B CUL1 PIGK SLU7 NBN CCR7 PSMD14 H4C1 SLC39A3 CHD4 UGT1A9 SEC61A1 PTPN1 XRN2 ADGRB1 MAML2 NDUFS4 BMP7 H4C14 EZR PIP4K2B HPS1 UGP2 HLA-DRB3 GALR2 APOB F2 CRHR2 BIRC5 CS CD164 DBF4 TRADD TRIM15 POLD4 CXCL9 HTRA2 CD79B B4GALT7 ERN1 LAMA2 PRKN CDK17 DNM3 PSEN1 FBXO27 MYBPC3 POU4F1 ELF3 IFNA7 IGF1 STX3 IL10RB MPHOSPH6 GTF2F1 DNAJC1 DBT KCNJ1 CHRNB4 CRIP1 ATP6AP2 SURF1 ENKD1 PTPRC GALR3 UFD1 MAPK10 DNASE2 TUBG1 PPP2R3B DMPK ATP10A STAM SPR NDUFA6 NFKB1 CRIM1 SDCBP2 PPIH ELK1 CCDC88A IGF2BP3 SDHD TOM1 TUBE1 FOXE3 ENDOU MT-ND4L H4C9 PDE1A MRPS16 TP53 RPS11 CALM1 RHOA GAA NRAS SPDYC CREB1 BBS4 IL1A NUP50 GJA3 BDH2 TRIP6 ARPC5 PSMB7 RB1 WNT9B PDPK1 DLGAP5 GCGR TGM2 AP2S1 CEBPB SLC4A4 CXCL5 EIF3G GTF3C2 PPARG SLC15A2 TNPO1 RGS9 ARSL MMP1 CDKN2B TSPYL2 CEP63 HADHB BID CACNG5 KCNMB2 TAMM41 S1PR2 KIR2DS3

Column: 41598_2018_25357_MOESM4_ESM.xlsx-Pathway_database-Unnamed_57
Caption: we queried the induced DE genes in the MSigDB database32. Nine of the top 1**5**  Supplementary table 5
Genes (620): CALM2 BNIP3 NF1 GPX4 BCL2L11 DMC1 CREBBP PELI1 ERCC6 KCNK6 GZMA KCNS1 NRIP1 WRNIP1 DCN CAMK2N1 NOX1 TIMM10 ITPR2 ATP10B GNA14 EIF3E COL9A1 OTUD5 SMC1A DDX56 CCKBR CERT1 PIGA GTF2H1 SLC4A1 PIGT HCCS CHRM1 APH1A PLAUR SHROOM3 CCL7 TEX35 SLC25A1 FLII RAE1 SMAD2 COPB1 POLR2F BRD8 APOC4 GJD3 COG4 HADHB NPY2R APC CBFB ZBP1 PRG2 KIR2DS4 FBXO3 PTPN12 IMMT RPS12 MMP10 TUBB4A PTPA CROT BCL10 PSME1 JAM3 SMPD1 ERP29 MDFIC CTDNEP1 CP MTMR14 DEFB1 CERS1 PIGO COX5B CEBPA MED25 FERMT2 CHRNA5 DERL2 LAMC2 RNASE2 CHMP1A HCFC1 HPD NBN UHMK1 WWP2 NFKBIA PIK3CB PAK2 UBE4B NPY1R SFTPD PSEN1 FBP1 ATP6V1B1 CD244 NLRP12 PABPC1 ID1 CST3 GSK3A EIF4A3 NFYA PLA2G12B BAP1 EEA1 PDE9A GTF3C3 HNF1A NDUFA7 HCLS1 DFFA CYP4F12 GNG5 PTPN2 KLHL2 GOPC CDKN2A PIAS2 PRKCI TOR1A GHRL H4C15 TSSK4 ERF CEP43 MAN1B1 GLI2 BCL2L1 RPS6KB1 TXNDC5 TOMM7 BID DUSP7 KLK8 OR1F1 GBA3 MYBPC3 SEC61A2 DLG4 BTC CD74 UGT1A4 CXCR2 PLA2G4B AGXT PLA2G2D BMPR1B RAB11FIP5 MAPK4 UGT1A10 OPRD1 CHRNA1 PSMD7 PPP2CB KCNJ1 EPYC PPIL1 APOBEC3G CDKN2C HEXIM2 CCL5 MAML3 APOA1 CRIP2 CHRND CCR2 RBX1 EREG SPINK5 CD83 DDX25 MDM2 MSH2 UGT2A1 PTCH2 ATR NECTIN4 GTF2H4 MAPK12 ISG20 ERCC3 ELK3 EIF2AK1 TESMIN CCT7 CSGALNACT2 BACE2 MDM4 HPS1 PSMA3 CYCS NUSAP1 LAMA3 CHRNB3 CCR9 BOLL MT-ND5 TCF7L2 AFDN MAP2K6 MYEF2 IGF2 SPTB SKIC8 STAT5B ILF3 HDAC3 CCS GPC6 BABAM2 PSME2 EPGN CACNA1E RPL23 PPP3CA RELA PPAT CHRM2 PEX13 CHD3 CLN6 CCL4 CX3CR1 TOMM20 PRKAB2 PLCB2 VILL NCOA2 TUBGCP3 PLIN1 MAPK7 H2AC8 SIPA1 BRIP1 LAMB1 CDC42BPA COPS5 COPZ1 RPS15 MCM10 TGFB2 CCR1 LILRB1 HLA-DRB5 KRAS RIMS1 POLR2A NUP42 BDKRB2 P3H3 PC NTNG2 ORAI1 GPR176 TGM3 ARHGDIB CETN1 RAB30 ITPA NFKB1 RPS28 GJA9 APOBEC3F POLR2H SLC5A5 CHD4 HVCN1 FOXF1 DOP1B POLE ROCK2 KCNJ10 CRLF1 MNAT1 UHRF2 PIGK STUB1 PDGFC HRH2 MOGS SAMD4A LEP RAF1 RHOD VEGFA COX5A SERPINH1 PGRMC1 DST ITPR3 STX4 NTRK1 CNTFR SART1 ATG7 HPS4 NHEJ1 CARTPT PLA2G2F CSH1 IFNA8 NOP14 MAPK13 UBE2H FSHR UBR3 CCN2 GOLIM4 GPR119 PPP2CA ETF1 NFAT5 CNTF NDUFS2 SET INTS1 MAPK11 OXSM EPAS1 DNM1 RTN1 COX6A1 PCBP4 RASGRP3 EWSR1 CYP7B1 CDK2 GABRA4 CSDE1 DDC EIF5A CBLB IRF4 GLMN LILRB5 BRSK2 GYS2 IFNK PDE1B S100B DDO OAZ3 CALR CXCL12 PRIM1 CCR5 CEBPD PIKFYVE PLCG2 PSMD8 RAD51 ITGB4 OGT LRP2 LIMA1 PTGS1 PPIA MEF2A DDR1 KIF2A POM121 GDF10 ADRB2 ZAP70 SHC1 STAT5A CLCF1 FLNB LGALS9 PPP2R5D EIF3H MRPS18A APOC2 LAMA2 PSMD2 NOC4L KCNC3 HOXA10 ERN2 BLVRA ITGA2B PTPRT CDA SLC15A1 TRAF1 POU2F3 MAPK3 GJA8 FOXO4 DUSP8 CIT RXRA PSMD3 UBE2E1 BMAL1 MAP3K3 SPHK1 PSEN2 CDC25B PIK3C3 RXRB ENO1 FABP4 SLC15A3 CHD1 NDUFS7 GMIP CUTA USE1 BRCA1 PRKACA LSM2 NKX2-5 CAP2 CRK SLU7 FGF1 CCL20 PTPRN2 CTSL PEX12 TNXB RHOC ZNF638 RPL17 HFE RPL29 TRAT1 SNW1 WAS HRAS GCH1 CTSO XCL2 INA CUL4A NRP2 EXTL2 IFNL1 IFNA1 GBA2 MBTPS2 PPEF2 POU6F2 ARRB1 KRT18 PIP4K2C CHUK KCNMB3 GAR1 PF4V1 CCL8 TINF2 UGT1A1 TAB2 H4C2 FGA CRKL MYOD1 DGKZ CRYAB DYRK1A ST6GALNAC2 TJP2 E2F1 ADCY8 POLR2K CDH23 PTGDS DGKD TIE1 MYH14 CDK2AP1 PRC1 FLT1 RPL28 CNP VWF CDK5RAP2 NRXN1 PNN H4C11 PIGC RCC1 PPP6C PSMD6 DHX38 PTEN FPGS CACNA1B GCNT4 SMAD3 TAF13 PSMD5 GRM4 CCL15 STON2 UBA52 ADRA2B PTPN6 PLCB3 PSMC4 MAPK1 MUTYH BIRC5 HSPA1L CCL3 NCKAP1 ADI1 UMOD TOM1L1 BIRC6 H2BC5 PRL RDH11 STT3B MPHOSPH9 CENPF ELOVL6 IFNA10 HLA-B KPNA6 TP53 NPFFR2 TRIO AGFG1 PLOD1 LEF1 CACNA1H MAPKAP1 CENPU HIPK3 HOXB13 ANXA1 DOP1A PSMD1 DDAH2 KCNMB4 H2AC18 H2AC19 SLC39A4 DUSP1 DNAI2 TOP2A RAC1 SQSTM1 KCNA4 PTPN5 RIPK3 GPS1 PSMB8 RAPGEF1 CTCF BARD1 MAP2K3 MYCN ARPC4 NOTCH2 DUSP2 DLG1 YWHAG TSC2 H4C9 CELSR1 CDKN2AIP OR10X1 NUP54 BRCA2 PSMB6 TRAPPC10 PRSS2 PGK1 CRTAM NDUFS1 EIF5A2 PCM1 DEFB103A CDK5 HPGD MRPL10 FGD2 BCL6 HERC2 CD1D CXCL6 DUSP21 MAPK10 AKAP9 ARTN EBI3 IL1B KPNA1 ZIC2 RPGRIP1L SESN2 NUP35 KCNK3 GALR3 ATF6 CACNA1C NRG2 SMNDC1 SOAT2 ELOC PSMC6 CD9 PCNP CUL2 CREB3L2 AP3S2 CRTC1 AQP7 IL11 H1-2 MAP2K7
